Paper: PMC12038916
Source: Rummagene, which extracts columns of genes from supplementary tables. Genes are given as human symbols even where the study used another organism, and not in the table's order.

Column: nihms-2072794.nxml-Table_2-Transporter
Genes (11): ABCB1, ABCG2, SLC10A1, SLC22A1, SLC22A2, SLC22A3, SLC22A6, SLC22A8, SLC47A1, SLC47A2, SLCO1B1
